Paper: PMC6527704
Gene lists read by software from the paper's tables and supplementary files (Rummagene). Names were converted to human gene symbols, whatever the organism studied; row order is not kept.

Column: 41467_2019_10066_MOESM3_ESM.xls-SuppFig2_stats-Unnamed_5
Caption: < 0.001; **P < 0.01; *P < 0.05. Source data are provided as a **Source Data**  Source Data
Genes (6): TWIST1, SNAI2, ACTA2, COL1A1, FN1, TWIST2
